Paper: PMC7648048
Gene lists read by software from the paper's tables and supplementary files (Rummagene). Names were converted to human gene symbols, whatever the organism studied; row order is not kept.

Column: CAS-111-4276-s005.xlsx-STable_5-Table_S5_Frequency_of_somatic_mutations_in_the_9_ESRD-ccRCCs
Caption: papillary RCCs [PRCCs], 11 chromophobe RCCs [ChRCCs], and 7 noncancerous kidney surgical specimens (Table **S1**)  Tables S1‐S9  Click here for additional data file
Genes (21): ADAMTS20, ADGRA2, CRBN, DST, ERBB3, IKZF1, ITGB3, JAK1, JAK3, NFE2L2, NOTCH1, PARP1, PDE4DIP, PER1, PKHD1, PPARG, SYK, TCF12, UBR5, VHL, ZNF521

Column: CAS-111-4276-s005.xlsx-STable_6-Table_S6_Frequency_of_somatic_mutations_in_the_7_ACD-associated_RCCs
Caption: papillary RCCs [PRCCs], 11 chromophobe RCCs [ChRCCs], and 7 noncancerous kidney surgical specimens (Table **S1**)  Tables S1‐S9  Click here for additional data file
Genes (10): ARID2, COL1A1, FANCA, GRM8, MTOR, NTRK3, PRKDC, RALGDS, RHOH, SYNE1

Column: CAS-111-4276-s005.xlsx-STable_7-Unnamed_3; CAS-111-4276-s005.xlsx-STable_8-Unnamed_3
Caption: papillary RCCs [PRCCs], 11 chromophobe RCCs [ChRCCs], and 7 noncancerous kidney surgical specimens (Table **S1**)  Tables S1‐S9  Click here for additional data file
Genes (511): AAK1, ABCB6, ABCC1, ABCC5, ABHD4, ABLIM3, ABTB2, ACAA2, ADAMTSL3, ADCY2, AHRR, AKR1E2, AKT1, AMBRA1, AMHR2, AMPD3, ANKFY1, ANKRD11, ANO1, ANO10, AP3S2, APBA2, APBB1IP, ARC, ARHGAP23, ARHGEF7, ARID4A, ARK2C, ARL15, ARRB1, ARSG, ATAT1, ATP10D, ATP6V0C, AXIN2, B4GALNT2, B9D1, BANP, BICDL1, BIN1, BIRC6, BMP2, BMPER, BTBD2, BTBD9, BUB1B, C12orf57, C19orf53, C4orf33, CAB39L, CACHD1, CALML6, CAMKMT, CAMTA1, CARD14, CASP6, CATSPERE, CCDC177, CCDC57, CCDC62, CCER1, CCNE1, CD19, CD247, CD9, CDH13, CDH4, CDHR5, CDKN2A, CELF2, CELSR2, CEMIP, CENPE, CERK, CFAP410, CFAP70, CFLAR, CGREF1, CHDH, CHGA, CHLSN, CHMP6, CHSY1, CLCN6, CLP1, CNOT10, CNOT11, COG1, COL23A1, COL27A1, COL9A3, COLEC11, COPB2, COPS8, CORO1C, CORO2A, CPNE4, CR1L, CRACR2A, CRB2, CRISPLD1, CRYBG3, CTCFL, CTDP1, CTSZ, CUBN, CUEDC1, CYB561, CYP1A1, CYRIB, DAPK2, DCHS2, DCTD, DGKH, DHX30, DIP2B, DLG4, DLGAP4, DNAH2, DNMT3A, DPH2, DPP6, DPYSL2, DRC5, DROSHA, DYNLT2B, DYSF, EBF1, ECHDC1, EDAR, EDRF1, EEIG1, EFNA5, EGLN2, EHBP1, EHMT1, EIF3B, EMC1, EPHA8, EPHX4, ERAP1, ERICH6B, ESYT1, ETFA, ETV6, EXOSC4, FAAP100, FAM181B, FAM185A, FANCC, FBXW8, FHIP2B, FHOD3, FIGN, FMN2, FN1, FREM1, FRMD4A, FRMD6, FRS2, FTL, FZD4, GALK1, GALNT2, GALNT9, GCLC, GDPD3, GJB7, GLUL, GMDS, GNG4, GOLGA3, GPATCH8, GPR139, GPR15LG, GPR39, GRB7, GRM8, GSK3A, GSTO2, GTF2I, GUCY2C, GUK1, HACL2, HAS3, HDAC1, HDAC9, HECTD4, HELT, HERC6, HK3, HP1BP3, HS6ST3, HSPB7, HUS1, IGFBP7, IL2, IL22RA1, INAVA, INPP4A, INSR, IPPK, IQGAP2, IREB2, IRS2, IRX1, IVNS1ABP, JAKMIP1, JAZF1, KCNA2, KCNH4, KCNJ12, KCNK4, KCNN3, KCNQ1, KCNT2, KDELR2, KIAA1755, KIF2B, KIFC1, KLK6, KRT7, KRTAP1-4, LDLRAD4, LGR6, LMF1, LMO1, LOXL2, LPCAT2, LRBA, LRRC27, LTA, LTK, LUZP2, LY86, LYN, MAML1, MAML3, MAP3K13, MAP3K4, MAPT, MAT2A, MBOAT1, MCFD2, MDGA2, MED25, MEGF11, METTL17, METTL4, MKLN1, MORC3, MPPED1, MRPL4, MRPS15, MRTFA, MS4A12, MSGN1, MTERF1, MTX3, MUC21, MUC5B, MUS81, MVB12B, MYH9, MYO18B, MYO1D, MYO7A, MYT1L, NAA11, NADSYN1, NASP, NCALD, NCOA2, NCOA6, NCOR1, NDUFA6, NDUFS6, NECTIN1, NEK3, NLGN1, NLRP12, NLRP13, NLRP2, NOC3L, NOX3, NPAS3, NPTXR, NRG1, NRGN, NSUN7, NTRK3, NUAK1, NUP214, NUP88, NWD1, NXN, NXNL2, OPCML, OSBPL6, OSBPL9, OTUD4, PAH, PALLD, PANX1, PAX6, PBX2, PCDHB2, PDE10A, PDE3A, PDE7B, PDS5B, PDXP, PEPD, PEX10, PEX14, PHACTR1, PHACTR4, PHC1, PHC3, PHF19, PIAS1, PIEZO1, PIEZO2, PIK3R1, PIK3R6, PIP5K1C, PLAGL1, PLEKHH1, PLEKHM3, PNMA8B, POLR1B, PON3, POTEA, POU2AF1, PPFIA2, PPP1CB, PPP1R13L, PPP2R3A, PRAG1, PRCC, PRDM15, PRDM16, PREX1, PRKACB, PRKAR1B, PRKCH, PROK2, PROX1, PRPF8, PRRX1, PRSS3, PSD3, PSMA2, PSMB8, PTCHD4, PTGDS, PTPN1, PTPN5, PTPRJ, PTPRN2, PXDC1, PXT1, RAB11B, RAB11FIP3, RABGAP1L, RALGDS, RAP1GAP2, RASA3, RBFOX1, RBFOX3, RBM22, RCL1, REEP3, REEP5, REPS1, RIPOR2, RPL22, RPL3L, RPS10, RTCB, RUFY3, S100B, SBF1, SCG5, SDK1, SELENON, SELENOW, SF3B1, SFRP1, SGMS1, SGO1, SH3BP2, SH3BP4, SIDT1, SIK3, SLC16A1, SLC25A21, SLC25A28, SLC2A11, SLC30A7, SLC38A12, SLC3A2, SLC44A1, SLC44A3, SLC48A1, SLC5A5, SLC60A1, SLCO3A1, SLMAP, SMOC2, SNED1, SNORC, SNX10, SNX27, SNX29, SOAT1, SOBP, SORCS2, SPATA3, SPEF1, SPRED3, SSTR4, ST3GAL1, ST3GAL4, ST6GALNAC3, STAC3, STARD3NL, STARD7, STK35, STK4, STPG2, STRA8, STX4, SUFU, SUSD4, SVIL, SYNM, SYT11, TAAR9, TAF15, TAF2, TANC1, TAS2R5, TBC1D1, TBX5, TDRP, TEAD1, TEDC1, TFAP2A, THOP1, THSD7B, TIMMDC1, TLR9, TMC1, TMC8, TMEM231, TMEM45B, TMTC1, TNFRSF19, TOP3B, TP53I11, TRAF5, TRAPPC9, TRIM15, TRIM27, TRPC4, TRPS1, TRRAP, TSNAXIP1, TTC23L, TTC7B, TTK, TTR, TUBA1B, TUBB3, TUBGCP4, UNC119, UNC5B, UNKL, USO1, USP21, USP31, UST, VAC14, VARS1, VGLL4, VPS51, WASF3, WDR86, WIPI2, XKR6, XYLT2, YIPF1, ZC3H3, ZCCHC3, ZFHX3, ZFP69B, ZFPM2, ZMIZ1, ZNF148, ZNF18, ZNF223, ZNF260, ZNF337, ZNF431, ZNF610, ZNF621, ZNF7, ZNF775, ZNF839, ZNRF3
